Gene lists read by software from the paper's tables and supplementary files (Rummagene). Names were converted to human gene symbols, whatever the organism studied; row order is not kept.

Genes (13): CCL8, CCL23, CCL22, CCL13, CCL24, CCL11, CCL7, CCL26, CCL15, CCL14, CCL16, CCL2, CCL17
Column: ijms-21-08412.nxml--Name
Caption: (CCL2, CCL7, CCL8, CCL11, CCL13, CCL14, CCL15, CCL16, CCL17, CCL22, CCL23, CCL24, and CCL26) (**Table 3**)  CC chemokines discussed in this part of the article, including cells recruited to the tumor nicheCCL2CCL7CCL8CCL11CCL13CCL14CCL15CCL16CCL17CCL22CCL23CCL24CCL26

Paper: PMC7665155
